Source: Rummagene, which extracts columns of genes from supplementary tables. Genes are given as human symbols even where the study used another organism, and not in the table's order.

Genes (110): ADAMDEC1 AIM2 ANKRD22 AOAH APOL6 B2M BATF2 C1QC C2 CALHM6 CCL5 CCL8 CCR1 CCR5 CD163 CD2 CD300LF CD38 CD48 CD53 CD84 CD86 CLEC4E CMPK2 CSF2RB CTSS CXCL10 CXCL11 CXCL13 CXCL9 CXCR3 CXCR6 EPB41L3 EPSTI1 ETV7 EVI2B FCGR2A FCGR3A FGL2 FOXP3 FPR3 FYB1 GBP1 GBP2 GBP4 GBP5 GIMAP4 GIMAP7 GZMB HAVCR2 HLA-B HLA-E IDO1 IFI16 IFIT2 IFIT3 IKZF1 IL10RA IL2RB IL2RG IL7R ITGAL KLHDC7B LAG3 LAIR1 LAMP3 LAPTM5 LCP2 LILRB1 LILRB2 LILRB4 LYZ MAN1A1 MPEG1 MS4A4A NCF2 NCOR2 NFAM1 OAS2 OASL OR2I1 PLEK PTPRC RSAD2 SAMD9L SAMSN1 SELL SIGLEC1 SIRPG SLAMF6 SLAMF7 SLAMF8 SLC15A3 SNX20 SRGN STAT1 STX11 TAGAP TAP1 TAP2 TFEC TMC8 TMEM150B TNFSF10 TNFSF13B TRIM22 TYMP UBD WARS1 ZBP1
Column: Table2.XLSX-Sheet1-PDCD1LG2
Caption: Click here for additional data file

Genes (383): ABI3 ADAM8 ADAMDEC1 ADAP2 AIF1 AIM2 ALOX5 ALOX5AP ANKRD22 ANPEP AOAH APBB1IP APOC1 APOE APOL1 APOL3 APOL6 ARHGAP9 ARHGDIB B2M BATF BATF2 BCL2A1 BIN2 BTK C1QA C1QB C1QC C1S C1orf162 C2 C3 C3AR1 C5AR1 CALHM6 CASP1 CCL11 CCL13 CCL18 CCL19 CCL2 CCL3 CCL4 CCL4L2 CCL5 CCL8 CCR1 CCR5 CD14 CD163 CD2 CD27 CD300A CD300LF CD37 CD38 CD3D CD3E CD4 CD44 CD48 CD52 CD53 CD69 CD7 CD74 CD79A CD84 CD86 CD8A CEACAM1 CFB CFD CIITA CLEC2B CLEC4A CLEC4E CLEC7A CMPK2 COL10A1 COL11A1 COL1A1 COL3A1 COL5A1 COL5A2 COL8A1 COLEC11 CORO1A COXFA4L3 CP CSF1 CSF1R CSF2RA CSF2RB CSF3R CST7 CTSK CTSS CTSW CXCL10 CXCL11 CXCL12 CXCL13 CXCL17 CXCL9 CXCR3 CXCR6 CYBB CYTH4 CYTIP DCN DLK1 DOCK2 DOK2 DPYD EBI3 ECM1 EPB41L3 EPSTI1 EPYC ETV7 EVI2A EVI2B F13A1 FAM20A FAP FCER1G FCGR1A FCGR2A FCGR2B FCGR2C FCGR3A FERMT3 FGF17 FGL2 FGR FN1 FNDC1 FOLR2 FOXP3 FPR1 FPR3 FYB1 GAL3ST4 GBP1 GBP2 GBP4 GBP5 GIMAP4 GIMAP6 GIMAP7 GJB2 GNA15 GNLY GPNMB GPR183 GPR34 GPR84 GPSM3 GPX3 GZMA GZMB GZMH GZMK HAVCR2 HCK HCLS1 HFE HLA-A HLA-B HLA-C HLA-DMA HLA-DMB HLA-DOA HLA-DPA1 HLA-DPB1 HLA-DQA1 HLA-DQA2 HLA-DQB1 HLA-DQB2 HLA-DRA HLA-DRB1 HLA-DRB5 HLA-E HLA-F HMOX1 HP HTR3A ICAM1 IDO1 IFI16 IFI27 IFI35 IFI44 IFI44L IFIH1 IFIT1 IFIT2 IFIT3 IGLL5 IGSF21 IGSF6 IKZF1 IL10RA IL15RA IL1B IL2RB IL2RG IL4I1 IL4R IL7R INHBA INPP5D IRF1 IRF8 ISG15 ITGA11 ITGA4 ITGAL ITGAM ITGAX ITGB2 JCHAIN KLHDC7B LAG3 LAIR1 LAMP3 LAPTM5 LAT2 LCN2 LCP1 LCP2 LGR5 LILRB1 LILRB2 LILRB4 LOC102724971 LOX LRRC15 LRRC25 LSP1 LST1 LTB LUM LY86 LY96 LYZ MAN1A1 MARCO MICB MILR1 MMP11 MMP13 MMP9 MNDA MPEG1 MS4A4A MS4A6A MS4A7 MSR1 MX1 MYO1F MZB1 NCF1 NCF2 NCF4 NCKAP1L NCOR2 NFAM1 NIBAN1 NKG7 NLRC5 NNMT NTM OAS1 OAS2 OAS3 OASL OLFML2B OLR1 OR2I1 OSCAR PCP4 PDCD1LG2 PDZK1IP1 PIK3AP1 PLAAT4 PLAU PLEK POSTN PRF1 PRRX1 PSMB9 PTAFR PTPN7 PTPRC RAC2 RARRES1 RCSD1 RGS1 RNASE6 RSAD2 RTP4 S100A8 S100A9 SAMD9L SAMSN1 SASH3 SDS SECTM1 SELL SELPLG SERPINA1 SERPINE1 SERPINF1 SFRP2 SFRP4 SIGLEC1 SIGLEC10 SIGLEC14 SIGLEC9 SIRPB2 SIRPG SIT1 SLA SLAMF6 SLAMF7 SLAMF8 SLC15A3 SLC2A5 SLC34A2 SLC37A2 SLC7A7 SLCO2B1 SNX20 SPHK1 SPI1 SPON1 SPP1 SRGN STAB1 STAT1 STX11 SULF1 TAGAP TAP1 TAP2 TBXAS1 TDO2 TFEC TGFB1 TGFBI THBS2 TIPE2 TLR1 TLR2 TLR4 TLR7 TMC8 TMEM150B TMEM176A TMEM176B TMIGD3 TNFAIP6 TNFRSF1B TNFSF10 TNFSF13B TREM2 TRIM22 TYMP TYROBP UBD VAV1 VCAM1 VCAN VSIG4 VTCN1 WARS1 WAS WIPF1 XAF1 ZBP1 ZNF683
Column: Table1.XLSX-Sheet1-ID
Caption: Click here for additional data file

Genes (28): ANKRD22 BATF2 C2 CD163 CD2 CD38 CXCL10 CXCL11 CXCL13 CXCL9 EPB41L3 ETV7 FCGR2A GBP1 GBP4 GBP5 HLA-B IL2RG NCOR2 OR2I1 SELL SIGLEC1 SLAMF7 STAT1 TAP1 UBD WARS1 ZBP1
Column: fmolb-09-801156.nxml--Gene
Caption: models uncovered that 30 characteristic immune subtype–derived genes presented distinct correlations to OC prognosis (**Table 2**)  Prognosis-relevant characteristic immune subtype–derived genes in OCGBP5CXCL11CXCL10CD2IL2RGCXCL9GBP4FCGR2ASLAMF7TRACCD163ANKRD22TAP1SELLGBP1P1SIGLEC1GBP1CD38EPB41L3HLA-BCXCL13WARSETV7OR2I1PSTAT1USP30-AS1ZBP1BATF2UBDC2

Paper: PMC8977982
